Paper: PMC8275624
Gene lists read by software from the paper's tables and supplementary files (Rummagene). Names were converted to human gene symbols, whatever the organism studied; row order is not kept.

Column: 42003_2021_Article_2375.nxml--Gene
Caption: therapeutic efficacy and disruption to immune cell organization in mice treated with FEC + oHSV-**1**  MDSC genes differentially expressed between FEC + oHSV-1 and oHSV-1 treatmentsS100A9Implicated in MDSC-driven metastasis69Associated with MDSC activation and suppressive function70CXCL3CXCR2Myeloid cell differentiation and migration in the tumor microenvironment72,74MDSC recruitment75CSF3S100A8CXCL2MDSC activation and recruitment72CXCL1TREM1NOS2ARG2LY6GMDSC-driven metastasis69SLPIFPR2IL1R1ADAM19SERPIND1ITGB2LY6C1PEAR1FYNCD38SOCS1ATRAID
Genes (21): CXCR2, CXCL1, SLPI, CSF3, CD38, FPR2, SERPIND1, ADAM19, CXCL3, ARG2, SOCS1, CXCL2, PEAR1, FYN, NOS2, S100A8, S100A9, ATRAID, IL1R1, ITGB2, TREM1
